Paper: PMC11405515
Source: Rummagene, which extracts columns of genes from supplementary tables. Genes are given as human symbols even where the study used another organism, and not in the table's order.

Column: 41416_2024_Article_2804.nxml-Table_1-Gene_s
Genes (8): AGR2 CCL1 CDK4 FOXM1 KCNG1 LGR5 NFKBIA ZMIZ1

Column: 41416_2024_2804_MOESM2_ESM.pdf-1-Gene_s
Genes (44): BIRC5 CAPN3 CCND1 CCNE1 CDH1 CDKN2A CDKN2AIP EGFR EHF ERBB2 EREG FOXM1 GJC2 IGF1R KDM5B LZTS1 MAP2K4 MDM2 MYC NEMF NOTCH3 P2RY2 PCNT PFN2 PIK3CA POLD4 PPP2R2A PTEN RAB29 RAD21 RB1 RCN3 RPS6KB1 SEMG1 SEPHS1 SGCA SOCS1 STOML3 TERT TP53I13 TPD52L2 TRIM46 ZMIZ1 ZNF217

Column: 41416_2024_2804_MOESM2_ESM.pdf-2-Unnamed_0; 41416_2024_2804_MOESM2_ESM.pdf-3-Unnamed_0
Genes (15): BIRC5 CCND1 CDKN2A GJC2 MYC POLD4 PTEN RAD21 RPS6KB1 SEMG1 SEPHS1 SOCS1 TERT TRIM46 ZNF217

Column: 41416_2024_2804_MOESM2_ESM.pdf-4-Unnamed_0; 41416_2024_2804_MOESM2_ESM.pdf-6-Unnamed_0; 41416_2024_2804_MOESM2_ESM.pdf-8-Unnamed_0
Genes (40): BIRC5 CAPN3 CCND1 CCNE1 CDH1 CDKN2A CDKN2AIP EGFR EHF ERBB2 EREG FOXM1 IGF1R KDM5B LZTS1 MAP2K4 MDM2 MYC NEMF NOTCH3 P2RY2 PCNT PFN2 PIK3CA POLD4 PPP2R2A PTEN RAB29 RB1 RCN3 RPS6KB1 SEMG1 SEPHS1 SGCA STOML3 TP53I13 TPD52L2 TRIM46 ZMIZ1 ZNF217
